Paper: PMC6311916
Source: Rummagene, which extracts columns of genes from supplementary tables. Genes are given as human symbols even where the study used another organism, and not in the table's order.

Column: 12859_2018_Article_2531.nxml--mRNA
Caption: There are 8 predicted miRNA-mRNAs interactions confirmed in miRTarbase v7, as shown in Table **3**  The 8 predicted miRNA-mRNAs interactions of hsa-miR-224-5p are confirmed in miRTarbase v7BCL2FOSBDIO1SLC12A5ZKSCAN8EYA4PTX3EFNA3
Genes (8): BCL2, DIO1, EFNA3, EYA4, FOSB, PTX3, SLC12A5, ZKSCAN8
